Paper: PMC10161719
Gene lists read by software from the paper's tables and supplementary files (Rummagene). Names were converted to human gene symbols, whatever the organism studied; row order is not kept.

Column: mmc1.docx-0-Primer_Name
Caption: Multimedia component 1
Genes (5): INSR, IRS2, PINK1, AKT2, SLC2A2
